Paper: PMC11506305
Gene lists read by software from the paper's tables and supplementary files (Rummagene). Names were converted to human gene symbols, whatever the organism studied; row order is not kept.

Column: cells-13-01681.nxml-Table_1-Gene
Genes (6): CREB1, FCER1A, GAPDH, HPRT1, KIT, MRGPRX2
